Paper: PMC8916794
Source: Rummagene, which extracts columns of genes from supplementary tables. Genes are given as human symbols even where the study used another organism, and not in the table's order.

Column: 10489_2022_Article_3240.nxml--Cases; 10489_2022_Article_3240.nxml--Unnamed_0
Caption: we harnessed the similarity for IvNNs [43] to calculate the attribute similarity of attribute X**5**  Comparison of the attribute similarities of IvNNsCasesC1C2C3C4C5C6C7C8C9C10
Genes (8): C12orf57, C5, C9, C7, C2, C4A, C3, C6
